Paper: PMC11576081
Gene lists read by software from the paper's tables and supplementary files (Rummagene). Names were converted to human gene symbols, whatever the organism studied; row order is not kept.

Column: 8581090.f1.docx-0-Gene
Genes (31): CHM, GNAT2, CRX, RP1, GUCY2D, USH1G, RPE65, RS1, CDH23, RPGR, USH2A, EYS, ADGRV1, IMPDH1, GUCA1A, MYO7A, BEST1, RP2, RLBP1, PCDH15, USH1C, PRPF31, ABCA4, NR2E3, PRPF3, ELOVL4, PRPH2, CNGB3, CNGA3, CACNA1F, RHO
